Gene lists read by software from the paper's tables and supplementary files (Rummagene). Names were converted to human gene symbols, whatever the organism studied; row order is not kept.

Genes (14): ANGPT1 CCL2 CCL5 CXCL8 FGF2 IL1B PDGFA PDGFB TGFA TGFB1 TNF VEGFA VEGFB VEGFC
Column: ijms-25-06785.nxml-Table_2-Gene_Symbol

Genes (19): ANGPT1 ANGPT2 CCL2 CCL5 CSF2 CXCL8 FGF2 GAPDH IL1A IL1B IL6 PDGFA PDGFB TGFA TGFB1 TNF VEGFA VEGFB VEGFC
Column: ijms-25-06785.nxml-Table_5-Gene_Symbol

Paper: PMC11204110
